Paper: PMC12644574
Source: Rummagene, which extracts columns of genes from supplementary tables. Genes are given as human symbols even where the study used another organism, and not in the table's order.

Column: 41598_2025_Article_25622.nxml-Table_3-Criteria; 41598_2025_Article_25622.nxml-Table_9-Unnamed_0
Genes (6): C4A, C7, C5, C6, C3, C2

Column: 41598_2025_Article_25622.nxml-Table_5-Unnamed_0
Genes (8): C6, CNBP, C5, C4A, DMPK, C3, C7, C2
